Paper: PMC4013412
Source: Rummagene, which extracts columns of genes from supplementary tables. Genes are given as human symbols even where the study used another organism, and not in the table's order.

Column: cjc-30-06-381.nxml--Gene
Caption: miRNA binding sites that have been found to be significantly associated with cancer susceptibility[91],[97]–[112] (**Table 1**)  Single-nucleotide polymorphisms (SNPs) among microRNA (miRNA) sequences, miRNA processing genes, and miRNA-binding sites that are significantly associated with cancer riskmiR-146amiR-219-1miR-124-1miR-26a-1miR-631miR-423miR-196a2miR-27amiR-218miR-34b/cmiR-499GEMIN3GEMIN4XP05RANAG01DDX20RNASENCD86LAMB3SET8ATG4AUGT2A3COL18A1CAV1IL1R1KRASE2F2IQGAP1
Genes (15): IL1R1 DROSHA KRAS E2F2 KMT5A ATG4A CAV1 LAMB3 GEMIN4 CD86 DDX20 UGT2A3 IQGAP1 RAN COL18A1
